Paper: PMC9736573
Source: Rummagene, which extracts columns of genes from supplementary tables. Genes are given as human symbols even where the study used another organism, and not in the table's order.

Column: ijms-23-14717.pdf-3-Unnamed_0
Genes (12): AGT, BID, BIRC2, EIF2AK2, FADD, HMOX1, IKBKE, IRF7, MAP3K8, STAT1, TLR3, TNFAIP3
